Paper: PMC7536594
Source: Rummagene, which extracts columns of genes from supplementary tables. Genes are given as human symbols even where the study used another organism, and not in the table's order.

Column: formative_v4i9e20165_app1.docx-0-Number
Caption: adapted from Vorrink et al [24] for use in rheumatology and are presented in **Multimedia Appendix 1**
Genes (10): ATP5PF F10 F11 F12 F2 F3 F5 F7 F8 F9
